Paper: PMC3435243
Source: Rummagene, which extracts columns of genes from supplementary tables. Genes are given as human symbols even where the study used another organism, and not in the table's order.

Column: pgen.1002903.s011.xlsx-Sheet1-Targeted_mouse_models_with_cardiac_phenotypes
Caption: CNVs of affected individuals (genic CNVs p = 0.00867, all CNVs p = 0.0076) (**Tables S6**)  LS-CHD related gene subsets for enrichment test. Gene subsets for key processes involved in LS-CDH were downloaded from Ingenuity.(XLSX)  Click here for additional data file
Genes (265): ACVR1, ACVR2B, ACVRL1, ADAM12, ADAM17, ADAM19, ADAM9, AGTR1, ALDH1A2, APC, APOE, ATE1, ATP2A2, AXIN1, BMP1, BMP10, BMP2, BMP4, BMPR1A, BMPR2, BTC, CALR, CAV1, CAV3, CCND1, CCND2, CCND3, CCNE1, CCNE2, CDH2, CDK2, CDK4, CFC1, CFC1B, CHD7, CHMP5, CHRD, CITED2, COL2A1, CREBBP, CRKL, CST3, CTBP2, CXADR, CXCL12, CXCR4, CYP26A1, DAND5, DISP1, DLL1, DLL4, DNAH11, DNMT3B, DVL1, DVL2, DYNC2H1, DYNC2LI1, ECE1, ECE2, EDN1, EDNRA, EFNB2, EGFR, EGLN1, ELOA, ENG, EP300, EPHB4, ERBB2, ERBB3, ERBB4, F2R, FBN1, FGF10, FGF19, FGF2, FGF8, FGF9, FGFR1, FGFR2, FKBP1A, FKBP1B, FLNA, FOXC1, FOXC2, FOXG1, FOXH1, FOXJ1, FOXM1, FOXO1, FOXP1, FOXP4, FREM2, FURIN, FXN, GAB1, GAS1, GATA4, GATA6, GBX2, GDF1, GJA1, GJA5, GJC1, GNA11, GNAQ, GRK2, GYS1, HAND1, HAND2, HAS2, HBEGF, HDAC5, HDAC7, HDAC9, HEY1, HEY2, HGS, HHEX, HIF1A, HOXA3, HSPG2, HTR1B, IFT172, IFT57, IFT88, INVS, ISL1, JAG1, JARID2, JMJD6, JUN, JUP, KAT6A, KDR, KIF3A, KIF3B, KL, KRIT1, KRT19, LATS2, LOX, LY6E, MAP2K5, MAP3K7, MAPK7, MED1, MED24, MEF2C, MEN1, MESP1, MGAT1, MGRN1, MIB1, MIXL1, MOSPD3, MRTFA, MRTFB, MYCN, MYH10, MYL2, MYL7, NCKAP1, NCOA6, NF1, NFATC1, NKX2-5, NODAL, NOG, NOS3, NOTCH1, NOTCH2, NR2F2, NRG1, NRP1, NRP2, NTF3, NTRK3, OFD1, OSR1, OVOL2, PAX3, PBRM1, PCSK6, PDGFA, PDGFC, PDGFRA, PDLIM3, PDPK1, PITX2, PKD1, PKD2, PLCE1, PLXND1, PNPLA2, POR, POSTN, PPARG, PRKAR1A, PRRX1, PRRX2, PSEN1, PSEN2, PTEN, PTPN11, RARA, RARB, RARG, RBL2, RBP4, RERE, RFX3, ROR1, ROR2, RTTN, RXRA, SALL1, SALL4, SEMA3C, SGSH, SHC1, SHH, SIRT1, SLC6A4, SLC8A1, SMAD1, SMAD2, SMAD4, SMAD5, SMAD6, SMO, SMYD1, SOX11, SOX4, SOX9, SRF, SSR1, SUFU, TAB1, TAL1, TBX1, TBX2, TBX20, TBX5, TFAP2A, TGFB2, TGFBR2, TGFBR3, TH, THBS1, TLL1, TMOD1, TXNRD2, UBR1, UBR2, VCAM1, VCAN, VCL, VEGFA, VEZF1, WASF2, WRN, ZFPM1, ZFPM2, ZIC3

Column: pgen.1002903.s011.xlsx-Sheet1-Chondrocyte_development
Genes (130): ACAN, ACVR1, ACVRL1, ADAMTS7, ADIPOQ, ATM, AVP, BCL2, BCL2L11, BMP2, BMP4, BMPR1A, BMPR1B, CASP9, CASR, CCN2, CCND1, CDKN1A, CHRDL2, CHST11, COL11A1, COL11A2, COL2A1, CST5, CYTL1, DICER1, DMP1, E2F1, E2F2, E2F3, ECM1, EGF, EGFR, EIF2AK3, EXT2, FAS, FGF1, FGF18, FGF2, FGF9, FGFR1, FGFR3, FLNB, FN1, FOSL2, GABBR1, GADD45B, GAS7, GDF5, GGT1, GH1, GHR, GLI3, GRN, HOXA11, HOXD11, HSPG2, IGF1, IGFBP1, IGFBP3, IGFBP6, IHH, IKBKB, IL13, IL17A, IL18, IL1B, IL4, INS, IRS1, ITGA5, ITGB1, JUN, MAPK14, MAPK8, MAPK9, MBTPS1, MEF2C, MEF2D, MGP, MMP13, MMP9, MSX2, NFKB1, NFKB2, NOG, NPPC, PANX3, PBX1, PITX1, PPARG, PPBP, PRKCA, PRKG2, PTH, PTHLH, RAB23, RARA, RB1, RBL1, RBL2, RECK, RELA, RUNX2, RUNX3, SF3B4, SHOX, SHOX2, SMAD1, SMAD2, SMAD3, SMAD5, SMAD6, SMAD7, SMAD9, SMO, SOX9, STAT1, STC1, TGFB1, THRB, TNF, TNFSF11, TP53, VDR, VEGFA, WNT5A, WNT5B, WNT7A, XDH

Column: pgen.1002903.s011.xlsx-Sheet1-Bone_development
Genes (132): ACVR1, ADRB2, AKT1, AKT2, ALDH1A1, ALX1, ALX4, ARHGEF7, BCL2, BMP2, BMP4, BMP6, BMPR1A, CALCB, CALCR, CASP3, CD81, CD9, CDX1, CHST11, CHUK, COL9A1, CREBBP, CSF1, CYP26A1, CYP27B1, DLL3, DLX5, E2F1, EGR2, EN1, ENPP1, ESRRA, FGF1, FGF18, FGF8, FGFR2, FGFR3, FOXC2, GAS1, GCM2, GFRA4, GJA1, GPC3, GSC, HDAC5, HES7, HIF1A, HIP1, HIP1R, HOXA10, HOXA11, HOXA13, HOXA2, HOXA4, HOXB8, HOXC10, HOXC8, HOXD10, HOXD11, HOXD12, HOXD13, HOXD8, HSF1, HSF4, LMO4, LRP2, MBTPS1, MEOX1, MMP13, MMP14, MMP2, MMP9, MSGN1, NDST1, NFIX, NKX3-2, NOG, NR3C1, NR4A3, OTX2, PAX3, PBX1, PCSK5, PDGFA, PDGFC, PDGFRA, PHC1, PHC2, PITX1, PITX2, PLEKHO1, POSTN, PRL, PTGER4, PTHLH, PTK2B, RBL1, RBL2, RDH10, ROR1, RSAD2, RUNX2, SFRP1, SHH, SLC34A1, SMAD3, SMURF1, SOX5, SOX6, SOX9, SP7, STAT1, SUMF1, TBX1, TBX15, TBX18, TGFB1, TGFB2, TGFB3, TGFBR2, THRB, TNFRSF11B, TNFSF12, TRAF4, TULP3, TWSG1, UNCX, VEGFA, VHL, ZIC3, ZNF675

Column: pgen.1002903.s011.xlsx-Sheet1-Valve_development
Genes (50): ABCC8, ADAM19, APOB, APOE, ATP2A2, BGLAP, CNMD, CRP, CTNNB1, EFEMP2, ELN, FGF8, FURIN, GTF2I, GTF2IRD1, HMGCR, IBSP, ICAM1, KCNJ11, KCNJ5, KLF15, LDLR, LIMK1, LRP5, MLXIPL, MMP1, MMP2, MMP3, MMP9, NFATC1, NPPA, NPPC, NPR1, NPR2, NTRK3, PDE5A, PLCE1, PPARG, RUNX2, SCARB2, SLC6A4, SOX9, SPP1, SREBF1, TIMP1, TIMP2, TNF, TTN, VCAM1, WNT3

Column: pgen.1002903.s011.xlsx-Sheet1-Left_ventricle_morphogenesis
Genes (127): ABCC8, ABCC9, ADCY5, ADM, ADORA3, ADRA2A, ADRA2C, ADRB1, ADRB2, ADRB3, AGT, AGTR1, ANGPT2, ANGPTL4, APLN, APOA1, ARG2, BGN, BNIP3, CALCA, CAMK2D, CAMK4, CASQ2, CAV1, CAV3, CCL13, CCNA2, CCR2, CNR2, CORT, CREM, CRYAB, CSF1, CTF1, CYP11B2, DGCR8, DVL1, DYSF, EDN1, EGFR, ELN, EP300, EPO, EPOR, ESR2, F2R, F3, FGF23, GAB1, GAB2, GLP1R, GNAS, GPX1, GRK2, GSK3A, GSK3B, HDAC9, HTR2B, IFNG, IL10, IL1B, IL33R, IL6ST, INSR, ITGB1, KCNJ11, KIT, KLF15, KLK2, LEP, LMNA, LPL, MAP2K5, MAP3K5, MARCKSL1, MDK, MMP1, MMP9, MPO, MYH7, NCF1, NFKB1, NOS1, NOS3, NPPA, NRG1, PARP1, PBX1, PBX2, PBX3, PIM1, PLAU, PNPLA8, PPARGC1A, PPP3CB, PPP3R1, PRDX3, PTGES, PTGIR, PTK2, RAF1, RCAN1, REN, RHOA, RLN2, RXRA, S100A1, SERPINE1, SLC18A3, SLC2A1, SLC9A1, SMAD3, SPEG, SPP1, STAT3, STK4, TAC1, TBXA2R, TGFBR2, TIMP1, TNF, TNNT2, TPM1, TRPV1, UCN2, VAV2, VEGFA

Column: pgen.1002903.s011.xlsx-Sheet1-Angiogenesis
Genes (381): ACP1, ACVR1, ACVRL1, ADA, ADAM17, ADAMTS1, ADAMTS8, ADGRB1, ADORA2A, ADORA2B, ADRA1B, ADRA2B, AGER, AGGF1, AGT, AGTR1, AGTR2, AHR, AKT1, AMOT, ANG, ANGPT1, ANGPT2, ANGPTL1, ANGPTL2, ANGPTL3, ANGPTL4, ANXA2, AOC3, APH1A, APOE, APOH, ARHGAP24, ATG5, ATP5F1B, ATP5IF1, ATP7A, B4GALT1, BAK1, BAX, BCL2, BDKRB2, BDNF, BMP2, BMP4, BMPR1A, BMX, BPI, BTC, BTG1, C1GALT1, CALR, CAMP, CANX, CASP8, CAV1, CBL, CCL1, CCL13, CCL2, CCN1, CCN2, CCND1, CD151, CD36, CD40, CD40LG, CDH5, CDKN2A, CHRNA7, CMA1, CNMD, COL18A1, COL4A1, COL4A2, COL4A3, CRHR2, CSF2, CSF3, CSH1, CSPG4, CST3, CTNNB1, CTSB, CTSS, CX3CL1, CX3CR1, CXCL10, CXCL12, CXCL14, CXCL6, CXCL8, CXCR4, DBH, DDAH1, DEFA1, DEFA3, DGKA, DICER1, DLL4, DRD2, E2F1, EAF2, ECM1, ECT2, EDIL3, EDN1, EDNRA, EFNA1, EFNB2, EGF, EGLN1, ELK3, ELN, ENG, ENPEP, EPAS1, EPGN, EPHA2, EPHB2, EPHB3, EPHB4, EPO, ERAP1, ERBB2, ETS1, ETV6, F11R, F2, F2R, F2RL1, F3, FAS, FASLG, FBLN5, FBXW7, FGF1, FGF10, FGF13, FGF18, FGF2, FGF3, FGF4, FGF5, FGF6, FGF7, FGF8, FGF9, FGFR1, FGFR2, FLT1, FLT4, FN1, FOLH1, FOXC1, FOXC2, FOXM1, FOXO4, FSHR, FZD5, GATA2, GATA4, GBX2, GCH1, GH1, GH2, GNA13, GPX1, HAND1, HDAC1, HGF, HHEX, HIF1A, HIF3A, HMGB1, HMOX1, HOXA3, HOXB3, HOXD3, HPSE, HRAS, HRG, HS6ST1, HTATIP2, ID1, ID3, IFNG, IGF2R, IHH, IL12A, IL13, IL15, IL17B, IL17F, IL18, IL18BP, IL1A, IL1B, IL1RN, IL20, IL24, IL4, IL6, INHBA, ITGA1, ITGA2, ITGA4, ITGA9, ITGAV, ITGB1, ITGB2, ITGB3, ITGB5, JAM3, JUN, KDR, KITLG, KLF2, KLF5, KLHL20, KNG1, LAMA5, LAMC1, LEP, LEPR, LGALS3, MAP3K3, MAP3K5, MAP3K6, MAP3K7, MAPK14, MAPK7, MED1, MEF2C, MEIS1, MEN1, MEOX2, MET, MMP1, MMP14, MMP2, MMP3, MMP9, MRTFB, MYB, MYC, MYH9, MYL7, NF1, NOG, NOS1, NOS3, NOTCH4, NOX1, NPPB, NPR1, NPTX1, NR2F2, NRG1, NRG2, NRP1, NRP2, NTN1, NUCLEOLIN, OSM, OVOL2, PDE2A, PDGFA, PDGFB, PF4, PGF, PGK1, PIGF, PIK3CG, PIK3R1, PITX2, PKNOX1, PLAT, PLAU, PLAUR, PLCD1, PLCD3, PLG, PLXNB1, PLXND1, PML, PNPLA6, POFUT1, PRL, PROK1, PROK2, PTEN, PTGER2, PTGER4, PTGES, PTGS2, PTHLH, PTK2, PTK2B, PTPRB, PTPRM, PTX3, RBL2, RBM15, RBPJ, RECK, RELA, RGS5, RHOB, RNH1, ROBO4, RTN4, RUNX1, S1PR1, SCG2, SCPEP1, SEMA3A, SEMA3C, SEMA3F, SEMA5A, SERPINB5, SERPINC1, SERPINE1, SERPINF1, SHC1, SHH, SLC6A4, SLURP1, SMAD4, SMAD5, SMOC2, SOX17, SOX18, SPARC, SPHK1, SPINK5, SRF, SST, STAB1, TAC1, TAL1, TBX1, TBX20, TBX4, TBXA2R, TEK, TGFA, TGFB1, TGFB2, TGFBR2, TGM2, THBS1, THBS2, THY1, TIE1, TIMP1, TIMP2, TIMP3, TLR4, TM4SF1, TNF, TNFRSF12A, TNFRSF1A, TNFSF12, TNNI3, TP53, TPH1, TRPC6, TYMP, UBP1, UTS2, UTS2R, VASH1, VCAM1, VEGFA, VEGFC, VEGFD, VEZF1, VHL, WARS1, WASF2

Column: pgen.1002903.s014.xlsx-Sheet1-Human_Ensembl_Gene_ID; pgen.1002903.s014.xlsx-Sheet1-Associated_Gene_Name
Caption: at E10.5 [19], [20]. In 8 affected individuals, unique CNVs intersected 16 such genes (**Table S9**)  SAGE analysis for genes identified in the LS-CHD cohort. The mouse homologues for the human genes intersecting rare CNVs were filter for enriched expression in the outflow tract versus ventricle and atrium in developing mouse hearts.(XLSX)  Click here for additional data file
Genes (16): CRLF2, CRMP1, CTHRC1, DHRSX, ERCC5, EVC2, IL3RA, MAPK7, MFAP4, MSX1, MTHFD2, PLA2G12A, PRPSAP2, RAI1, RASD1, WFS1

Column: pgen.1002903.s013.xlsx-Sheet1-gene
Caption: ANG. We identified 26 genes which were significantly enriched (p<0.05) in the LS-CHD cohort (**Table S8**)  Endeavour prioritization list for the LS-CHD cohort. The enriched angiogenesis dataset was used to prioritize candidate genes for LS-CHD pathogenesis to generate a global ranking using order statistics.(XLSX)  Click here for additional data file
Genes (132): ADORA2B, AFAP1, AGBL2, AKAP10, ALDH3A1, ALDH3A2, ALKBH5, ANKRD35, ASMT, ASMTL, ASTN2, ATPAF2, BIVM, BLOC1S4, BOLA3, CACNA1C, CD160, CD99, CFAP184, CFI, COPS3, CRLF2, CRMP1, CSF2RA, CTHRC1, CYTL1, DHRSX, DRC3, DRG2, EDARADD, EPN2, ERCC5, ERICH5, EVC, EVC2, FBXW10, FLCN, FLII, GID4, GJA3, GMDS, GPHRA, GRAP, GRPEL1, GTPBP6, GYG2, HSD17B10, HSPBAP1, IL3RA, IQSEC2, ITGA10, JAKMIP1, LIMS1, LLGL1, LRRC75A, MAN2B2, MAPK7, MED9, MFAP4, MIEF2, MRFAP1, MRFAP1L1, MSX1, MTHFD2, MYO15A, NCOR1, NGEF, NT5M, NUDT17, OR4B1, OR4C3, OR4S1, OR4X1, OR4X2, OR6S1, OTOP1, P2RY8, PARP14, PDZK1, PEMT, PEX11B, PIAS3, PIGL, PLA2G12A, PLCXD1, POGLUT2, POLR3C, POP1, PPP2R2C, PPP2R3B, PRPSAP2, PSAPL1, PTPRJ, PXDNL, RABGAP1L, RAI1, RASD1, RIBC1, RIDA, RIMS2, RPS27A, S100P, SACK1G, SEMA5B, SHMT1, SHOX, SLC25A32, SLC25A6, SLC49A4, SLC4A5, SLC5A10, SMC1A, SMCR8, SORCS2, SPAG9, SPECC1, SREBF1, STK32B, STX18, TBC1D14, TEX30, TMEM128, TOM1L2, TOP3A, TPP2, TRPV2, TTC19, ULK2, WFS1, XG, ZNF287, ZNF624

Column: pgen.1002903.s013.xlsx-Sheet1-symbol
Genes (133): ADORA2B, AFAP1, AGBL2, AKAP10, ALDH3A1, ALDH3A2, ALKBH5, ANKRD35, ASMT, ASMTL, ASTN2, ATPAF2, BIVM, BLOC1S4, BOLA3, CACNA1C, CD160, CD99, CFAP184, CFI, COPS3, CRLF2, CRMP1, CSF2RA, CTHRC1, CYTL1, DRC3, DRG2, EPN2, ERCC5, ERICH5, EVC, EVC2, FBXW10, FLCN, FLII, GID4, GJA3, GMDS, GPHRA, GRAP, GRPEL1, GTPBP6, GYG2, HSD17B10, HSPBAP1, IL3RA, IQSEC2, ITGA10, JAKMIP1, LIMS1, LIX1L, LLGL1, LRRC75A, MAN2B2, MAPK7, MED9, MFAP4, MIEF2, MRFAP1, MRFAP1L1, MSX1, MTHFD2, MYO15A, NCOR1, NGEF, NT5M, NUDT17, OR4B1, OR4C3, OR4C45, OR4S1, OR4X1, OR4X2, OR6S1, OTOP1, P2RY8, PARP14, PDZK1, PEMT, PEX11B, PIAS3, PIGL, PLA2G12A, PLCXD1, POGLUT2, POLR3C, POP1, PPP2R2C, PPP2R3B, PRPSAP2, PSAPL1, PTPRJ, PXDNL, RABGAP1L, RAI1, RASD1, RBM8A, RIBC1, RIDA, RIMS2, S100P, SACK1G, SEMA5B, SHMT1, SHOX, SLC25A32, SLC25A6, SLC49A4, SLC4A5, SLC5A10, SMC1A, SMCR8, SORCS2, SPAG9, SPECC1, SREBF1, STK32B, STX18, TBC1D14, TEX30, TMEM128, TNFRSF13B, TOM1L2, TOP3A, TPP2, TRPV2, TTC19, ULK2, WFS1, XG, ZNF287, ZNF624
